Paper: PMC7619171
Source: Rummagene, which extracts columns of genes from supplementary tables. Genes are given as human symbols even where the study used another organism, and not in the table's order.

Column: v1.xml-Table_1-Protein
Genes (27): GPR50, TAS1R1, TAS1R2, CRHBP, TSHR, FABP7, SLC1A3, SLC16A2, FGFR1, ADIPOR2, SLC2A2, SLC2A6, LEPR, FGFR3, GHR, GLP1R, ADIPOR1, SLC1A2, EGFR, GHSR, SLC15A2, TAS1R3, INSR, IGF1R, FGFR2, TLR4, SLC2A1
